Paper: PMC5705589
Source: Rummagene, which extracts columns of genes from supplementary tables. Genes are given as human symbols even where the study used another organism, and not in the table's order.

Column: v1.xml-Table_3-Gene
Genes (9): CASP5 CLEC2B GBP1 IFI44 P2RY10 PI3 PPBP RNASE6 SOX6

Column: v1.xml-Table_3-Gene_1
Genes (12): CD177 CTSG H4C5 HBA2 HP MCEMP1 MPO MYB OLFM4 PPBP STMN1 TNFAIP3

Column: v1.xml-Table_4-Upstream_Regulator
Genes (15): CD28 CD44 CSF2 CXCL12 IFNB1 IFNG IL12A IL1A IL1B MIF OSM TLR2 TNF TNFSF10 TREM2

Column: v1.xml-Table_5-Upstream_Regulator
Genes (25): C5 CCL2 CCL5 CD28 CD38 CD40LG CSF1 CSF2 CSF2RB CSF3 CXCL8 EDN1 EPO ICAM1 IFNB1 IGF1R IL1B IL2 IL4 IL5 IL6 LIF RHOA SPP1 TNFSF11
